Paper: PMC8995456
Gene lists read by software from the paper's tables and supplementary files (Rummagene). Names were converted to human gene symbols, whatever the organism studied; row order is not kept.

Column: JCMM-26-2177-s004.xlsx-Fe-Symbol
Caption: this study were obtained from FerrDb, and the detailed genes were shown in Table **S1**  Table S1  Click here for additional data file
Genes (240): ABCC1, ACO1, ACSF2, ACSL3, ACSL4, ACVR1B, AGPAT3, AIFM2, AKR1C1, AKR1C2, AKR1C3, ALB, ALOX12, ALOX12B, ALOX15, ALOX15B, ALOX5, ALOXE3, ANGPTL7, ANO6, ARRDC3, ASNS, ATF3, ATF4, ATG13, ATG16L1, ATG3, ATG4D, ATG5, ATG7, ATM, ATP5MC3, ATP6V1G2, AURKA, BACH1, BAP1, BECN1, BID, BMAL1, BNIP3, BRD4, CA9, CAPG, CARS1, CAV1, CBS, CD44, CDKN1A, CDKN2A, CDO1, CEBPG, CHAC1, CHMP5, CHMP6, CISD1, CISD2, CS, CXCL2, CYBB, DDIT3, DDIT4, DNAJB6, DPP4, DRD4, DRD5, DUOX1, DUOX2, DUSP1, EGFR, EGLN2, EIF2AK4, EIF2S1, ELAVL1, EMC2, ENPP2, EPAS1, FADS2, FANCD2, FBXW7, FH, FLT3, FTH1, FTL, FTMT, G6PD, GABARAPL1, GABARAPL2, GABPB1, GCH1, GCLC, GDF15, GLS2, GOT1, GPT2, GPX2, GPX4, HAMP, HAVCR1, HBA1, HELLS, HERPUD1, HIC1, HIF1A, HILPDA, HMGB1, HMOX1, HNF4A, HRAS, HSD17B11, HSF1, HSPA5, HSPB1, IDH1, IFNG, IL33, IL6, IREB2, ISCU, JDP2, JUN, KEAP1, KLHL24, KRAS, LAMP2, LONP1, LPCAT3, LPIN1, LURAP1L, MAFG, MAP1LC3A, MAP3K5, MAPK1, MAPK14, MAPK3, MAPK8, MAPK9, MIOX, MT1G, MT3, MTDH, MTOR, MUC1, MYB, NCF2, NCOA4, NF2, NFE2L2, NFS1, NGB, NNMT, NOS2, NOX1, NOX3, NOX4, NOX5, NQO1, NRAS, OTUB1, OXSR1, PANX1, PCK2, PEBP1, PGD, PHKG2, PIK3CA, PLIN2, PLIN4, PML, PRDX1, PRDX6, PRKAA1, PRKAA2, PROM2, PSAT1, PTGS2, RB1, RELA, RGS4, RIPK1, RPL8, RRM2, SAT1, SCD, SCP2, SELENOS, SESN2, SETD1B, SIRT1, SLC1A4, SLC1A5, SLC2A1, SLC2A12, SLC2A14, SLC2A3, SLC2A6, SLC2A8, SLC38A1, SLC3A2, SLC40A1, SLC7A11, SLC7A5, SNX4, SOCS1, SP1, SQSTM1, SRC, SRXN1, STAT3, STEAP3, STMN1, TF, TFAP2C, TFR2, TFRC, TGFBR1, TLR4, TMBIM4, TNFAIP3, TP53, TP63, TRIB3, TSC22D3, TUBE1, TXNIP, TXNRD1, UBC, ULK1, ULK2, VDAC2, VEGFA, VLDLR, WIPI1, WIPI2, XBP1, YWHAE, YY1AP1, ZEB1, ZFP36, ZFP69B, ZNF419

Column: JCMM-26-2177-s003.xlsx-drug_predict-gene
Caption: analysed the interaction relationship between the two parameters were set to default values; (Table **S8**)  Table S8  Click here for additional data file
Genes (6): CA9, CBS, HSPB1, SLC1A4, STMN1, TRIB3

Column: JCMM-26-2177.nxml--Gene
Caption: 5 up‐regulated and 5 down‐regulated genes, which were identified from the GSE20680 dataset (Table **1**)  Ten of 237 FRGs were differentially expressed between CAD and normal samples, including 5 up‐regulated and 5 down‐regulated genesSTMN1HSPB1CBSHMGB1SLC1A4CEBPGTRIB3ATG3ALOX5CA9
Genes (10): ALOX5, ATG3, CA9, CBS, CEBPG, HMGB1, HSPB1, SLC1A4, STMN1, TRIB3

Column: JCMM-26-2177-s001.xlsx-hub_immuno_correlation-gene
Caption: was positively correlated with monocytes (r = 0.35092, p = 2.28E‐05) (Figure 6B; Table **S7**)  Table S7  Click here for additional data file
Genes (7): CA9, CBS, CEBPG, HSPB1, SLC1A4, STMN1, TRIB3

Column: JCMM-26-2177-s002.xlsx-GSE20680_t_test-Gene
Caption: used to detect the FRGs that were differentially expressed in two different samples (Table **S2**)  Table S2  Click here for additional data file
Genes (232): ACO1, ACSF2, ACSL3, ACSL4, ACVR1B, AGPAT3, AIFM2, AKR1C1, AKR1C3, ALB, ALOX12, ALOX12B, ALOX15, ALOX15B, ALOX5, ALOXE3, ANGPTL7, ANO6, ARRDC3, ASNS, ATF3, ATF4, ATG13, ATG16L1, ATG3, ATG4D, ATG5, ATG7, ATM, ATP6V1G2, AURKA, BACH1, BAP1, BECN1, BID, BMAL1, BNIP3, BRD4, CA9, CAPG, CAV1, CBS, CD44, CDKN1A, CDKN2A, CDO1, CEBPG, CHAC1, CHMP5, CHMP6, CISD1, CISD2, CS, CXCL2, CYBB, DDIT3, DDIT4, DNAJB6, DPP4, DRD4, DRD5, DUOX1, DUOX2, DUSP1, EGFR, EGLN2, EIF2AK4, EIF2S1, ELAVL1, EMC2, ENPP2, EPAS1, FADS2, FANCD2, FBXW7, FH, FLT3, FTH1, FTL, FTMT, G6PD, GABARAPL1, GABARAPL2, GABPB1, GCH1, GCLC, GDF15, GLS2, GOT1, GPT2, GPX2, GPX4, HAMP, HELLS, HERPUD1, HIC1, HIF1A, HILPDA, HMGB1, HMOX1, HNF4A, HRAS, HSD17B11, HSF1, HSPA5, HSPB1, IDH1, IFNG, IL33, IL6, IREB2, ISCU, JDP2, JUN, KEAP1, KLHL24, KRAS, LAMP2, LONP1, LPCAT3, LPIN1, LURAP1L, MAFG, MAP1LC3A, MAP3K5, MAPK1, MAPK14, MAPK3, MAPK8, MAPK9, MIOX, MT1G, MT3, MTDH, MTOR, MUC1, MYB, NCF2, NCOA4, NF2, NFE2L2, NFS1, NGB, NNMT, NOS2, NOX1, NOX3, NOX4, NOX5, NQO1, NRAS, OTUB1, OXSR1, PANX1, PCK2, PEBP1, PGD, PHKG2, PIK3CA, PLIN2, PLIN4, PML, PRDX1, PRDX6, PRKAA1, PRKAA2, PROM2, PSAT1, PTGS2, RB1, RELA, RGS4, RIPK1, RPL8, RRM2, SAT1, SCD, SCP2, SESN2, SETD1B, SIRT1, SLC1A4, SLC1A5, SLC2A1, SLC2A12, SLC2A14, SLC2A3, SLC2A6, SLC2A8, SLC38A1, SLC40A1, SLC7A11, SLC7A5, SNX4, SOCS1, SP1, SQSTM1, SRC, SRXN1, STAT3, STEAP3, STMN1, TF, TFAP2C, TFR2, TFRC, TGFBR1, TLR4, TMBIM4, TNFAIP3, TP53, TP63, TRIB3, TSC22D3, TUBE1, TXNIP, TXNRD1, UBC, ULK1, ULK2, VDAC2, VEGFA, VLDLR, WIPI1, WIPI2, XBP1, YWHAE, YY1AP1, ZEB1, ZFP36, ZFP69B, ZNF419
